Paper: PMC11511804
Source: Rummagene, which extracts columns of genes from supplementary tables. Genes are given as human symbols even where the study used another organism, and not in the table's order.

Column: 12672_2024_Article_1464.nxml-Table_1-Unnamed_2
Genes (5): FTL, B2M, TGFBI, SRRT, CXCL8
